Paper: PMC10210411 (part 4 of 7)
Gene lists read by software from the paper's tables and supplementary files (Rummagene). Names were converted to human gene symbols, whatever the organism studied; row order is not kept.

Column: 13058_2023_1627_MOESM5_ESM.xlsx-Triple-Negative_Stages_I-III-ensembl_gene
Genes (2064): A2ML1, A3GALT2, AAR2, ABCA12, ABCA3, ABCB1, ABCB10, ABCB4, ABCC11, ABCD2, ACAA1, ACADSB, ACAP3, ACAT2, ACD, ACHE, ACOT8, ACOX2, ACP4, ACRBP, ACSL5, ACSL6, ACSM1, ACSM4, ACTA1, ACTC1, ACTG1, ACTL6B, ACTN2, ACYP1, ADAM10, ADAM11, ADAM15, ADAM23, ADAMTS14, ADAMTS16, ADAMTS19, ADAMTS20, ADAMTS8, ADARB2, ADCY10, ADCY5, ADGRE3, ADGRF4, ADGRG3, ADGRG4, ADGRL1, ADGRL3, ADGRV1, ADH1B, ADH5, ADIPOQ, ADPGK, ADPRS, AEBP2, AFAP1L2, AGAP1, AGAP9, AGBL2, AGER, AGO3, AGPAT1, AGPAT5, AHRR, AIM2, AIP, AJAP1, AKAP3, AKAP5, AKR7L, ALDH1L1, ALG8, ALKBH2, ALKBH7, ALKBH8, ALOX15B, AMACR, AMELX, AMFR, AMIGO1, AMTN, AMY2A, ANAPC11, ANK1, ANKMY1, ANKRD11, ANKRD13B, ANKRD17, ANKRD22, ANKRD23, ANKRD30A, ANKRD36B, ANKRD36C, ANKRD7, ANO10, ANO4, ANOS1, ANTKMT, ANXA10, ANXA5, AP1S2, AP3S2, AP4M1, APBA3, APC2, APLP1, APLP2, APOBEC3A, APOBEC3C, APOBEC3D, APOBEC3F, APOBEC3G, APOBEC3H, APOBR, APOD, APOL2, APOL3, APOL4, APOL6, APTX, AQP6, AQP7, ARFGAP2, ARG2, ARGLU1, ARHGAP12, ARHGAP25, ARHGAP26, ARHGAP29, ARHGAP39, ARHGAP9, ARHGDIA, ARHGEF19, ARHGEF25, ARHGEF7, ARID1A, ARID1B, ARL11, ARL13A, ARL16, ARL4D, ARRDC1, ARRDC5, ARSF, ASB18, ASB7, ASGR1, ASIC3, ASMTL, ASPA, ASPHD2, ASPRV1, ASPSCR1, ASTN1, ATE1, ATF6B, ATG12, ATG4B, ATG4D, ATG9A, ATP12A, ATP13A2, ATP1A2, ATP1A4, ATP1B2, ATP23, ATP2A1, ATP2A3, ATP2B3, ATP4A, ATP5F1A, ATP5MC3, ATP5MJ, ATP6V0B, ATP6V0E2, ATP8B4, ATPAF1, ATRAID, ATRX, AXIN1, B3GALT6, B3GAT3, B3GNT9, B4GALNT4, BAG2, BAG6, BAP1, BARX2, BATF, BATF2, BBS5, BCAN, BCAT1, BCAT2, BCL2L14, BCL2L15, BCO1, BEX1, BHLHE41, BICRA, BIN2, BIN3, BIRC7, BLM, BLNK, BLOC1S2, BLTP3B, BLVRB, BMAL2, BMP5, BMP6, BOK, BORCS5, BORCS8, BRD2, BRD9, BRSK1, BRSK2, BSDC1, BST2, BTBD16, BTBD8, BTN2A1, BTN2A2, BTN3A1, BTN3A3, BUB3, C10orf88, C10orf95, C11orf16, C11orf24, C11orf65, C11orf91, C12orf42, C12orf56, C12orf71, C14orf180, C17orf107, C18orf32, C19orf38, C1QTNF3, C1QTNF7, C1QTNF9B, C1orf122, C1orf35, C1orf50, C1orf74, C2CD5, C3orf62, C4B, C4BPB, C5orf34, C6, C8orf34, C8orf58, CA13, CA2, CABP7, CACNA1A, CACNA1I, CACNG1, CACNG4, CACNG8, CACTIN, CADM2, CALCB, CALN1, CAMP, CAMTA2, CAPN10, CAPN12, CAPS, CARD10, CARD11, CARD16, CARS2, CASK, CASP1, CASP4, CASP7, CASP8, CBLN1, CCAR2, CCDC117, CCDC122, CCDC127, CCDC141, CCDC144A, CCDC146, CCDC169, CCDC17, CCDC171, CCDC184, CCDC61, CCDC82, CCDC90B, CCDC91, CCER2, CCL13, CCL7, CCL8, CCN3, CCNJL, CCR5, CD163L1, CD164, CD164L2, CD177, CD1E, CD200R1, CD209, CD226, CD247, CD27, CD274, CD28, CD300A, CD300C, CD300E, CD320, CD37, CD40, CD52, CD80, CD83, CDA, CDC42EP2, CDC50A, CDH12, CDIP1, CDK10, CDK11A, CDK11B, CDK12, CDK20, CDK5RAP3, CDSN, CDX1, CEL, CELF3, CELF4, CEMP1, CENPB, CENPX, CEP135, CEP250, CERS4, CES1, CES2, CETP, CFAP144, CFAP418, CFAP45, CFAP46, CFAP58, CFAP91, CGB7, CGN, CH25H, CHD2, CHIC1, CHIT1, CHMP1A, CHMP6, CHRFAM7A, CHRNB2, CHST13, CHST6, CHSY1, CIAO2B, CIB2, CIDEA, CIDEC, CIITA, CILP2, CIMAP3, CITED1, CITED2, CITED4, CKM, CLCNKB, CLDN10, CLDN18, CLDN2, CLDN23, CLEC12A, CLEC18C, CLEC2B, CLEC2D, CLEC3B, CLEC6A, CLEC7A, CLIC2, CLIC6, CLPP, CLPSL1, CLPTM1, CLSTN1, CLU, CLUH, CMPK2, CMTM4, CNKSR1, CNOT6L, CNPPD1, CNR1, CNR2, CNTFR, CNTN4, CNTN5, CNTNAP3B, COL6A5, COL6A6, COL9A2, COLEC10, COPS4, CORO1B, COX18, COXFA4L3, CPA6, CPB1, CPLANE2, CPNE1, CPNE4, CPNE6, CPNE9, CPSF2, CPSF6, CPT2, CPXM1, CPZ, CR1, CR1L, CRACR2B, CRHR2, CRISP3, CROCC, CRTAC1, CRYBB3, CRYBG2, CSH2, CSMD1, CSRP3, CST1, CST2, CST3, CST6, CTAGE6, CTAGE9, CTBP2, CTDP1, CTRL, CTSC, CTSV, CTSW, CTU1, CTU2, CUEDC2, CUTA, CUX2, CUZD1, CWF19L2, CXCL10, CXCL11, CXCL6, CXCL8, CXCL9, CXCR1, CXCR5, CXXC1, CXorf65, CYB561, CYB5R4, CYP24A1, CYP4A22, CYP4B1, CYP4F3, CYP4V2, CYSRT1, CYTH1, DBH, DBN1, DCC, DCK, DCLK3, DCSTAMP, DCTN1, DCUN1D2, DCXR, DDC, DDX10, DDX11, DDX17, DDX28, DDX60, DDX60L, DEAF1, DEF8, DEPDC7, DERL2, DES, DFFB, DGKI, DGLUCY, DHRS2, DHRS4L2, DHRS7B, DHX38, DHX58, DIO3, DIPK1A, DIRAS1, DIRAS2, DKK2, DMAC2, DMBT1, DMC1, DMXL2, DNAH9, DNAJB1, DNAJB14, DNAJB2, DNAJB7, DNAJC1, DNAJC11, DNASE1L1, DNASE2B, DOK2, DPH1, DPH7, DPP8, DPT, DQX1, DRC2, DRC4, DRC5, DRC8, DRD4, DRP2, DSCAM, DSTYK, DTX3L, DUS1L, DUS2, DUSP22, DUSP28, DVL1, E2F4, ECEL1, ECHDC2, ECI2, ECRG4, EDA2R, EDAR, EDC4, EDN3, EDNRB, EDRF1, EED, EEF1AKMT2, EEF2, EFCAB11, EFL1, EFNA3, EFNB3, EGFR, EGLN3, EHMT2, EIF2AK2, EIF2AK4, EIF2B4, EIF3CL, EIF3I, EIF4E, ELAVL2, ELF3, ELFN2, ELMO3, ELN, ELOVL2, EMC4, EMC8, EMID1, EMP3, ENDOU, ENDOV, ENGASE, ENKD1, ENKUR, ENO3, ENPP1, ENPP3, ENPP7, ENTHD1, ENTPD7, EPB41L4A, EPB42, EPGN, EPHA5, EPHA7, EPHA8, EPHB2, EPHX2, EPHX3, EPS8, EPS8L1, EPS8L2, EPSTI1, ERAP2, ERCC1, ERCC6L2, ERCC8, ERF, ERGIC3, ERICH6B, ERMAP, ERN2, ERO1B, ERVFRD-1, ESRRB, ETFBKMT, ETNK1, ETV7, EVA1B, EVI2A, EVI2B, EXOC1, EXOC3, EXOC3L1, EXOC3L4, EXOSC6, EXOSC8, F12, F5, FAABTP, FAAH, FAAP100, FABP4, FABP7, FAH, FAIM2, FAM111A, FAM133A, FAM135B, FAM171B, FAM178B, FAM20A, FAM20B, FAM216B, FAM219A, FAM24B, FAM25G, FAM3A, FAM3B, FAM53B, FAM76B, FAM86B2, FANCM, FARP1, FASLG, FASN, FAT3, FBN2, FBRSL1, FBXL13, FBXL15, FBXL8, FBXO31, FBXO42, FCER2, FCGR3A, FCGR3B, FCN1, FCSK, FDXR, FEM1A, FEZF2, FFAR2, FGD3, FGD6, FGF14, FGF5, FGFBP2, FGFR3, FGFR4, FHAD1, FHIP1B, FHIP2B, FHOD1, FIBIN, FKBP5, FLG, FLOT1, FLYWCH1, FMN1, FMN2, FMNL1, FMNL3, FMO4, FOXC1, FOXD3, FOXD4L5, FOXG1, FOXJ3, FOXK2, FOXO1, FOXQ1, FPR2, FRAT2, FREY1, FRMPD1, FRYL, FRZB, FSIP1, FST, FURIN, FUT6, FYB1, FZD10, FZD3, GAB3, GABARAPL1, GABBR2, GAD1, GALNT4, GAN, GATD1, GBP1, GBP2, GBP4, GBP5, GBP6, GCNT3, GDA, GDNF, GDPD3, GGT1, GIMAP1, GIMAP2, GIMAP4, GIMAP5, GIMAP7, GIMAP8, GINS2, GIT1, GJC1, GLB1L, GLIS1, GLRX3, GLTP, GLYAT, GNA11, GNAO1, GNB4, GNLY, GNS, GOLGA6A, GOLGA6C, GOLGA6L4, GOLGA6L9, GOLPH3L, GOT1, GPAM, GPATCH11, GPATCH3, GPD1, GPHN, GPR132, GPR158, GPR161, GPR171, GPR174, GPR19, GPR37L1, GPS1, GPX2, GRAMD1B, GRAP2, GREM2, GRHL1, GRID2IP, GRIK1, GRIN2A, GRIN2B, GRIPAP1, GRK3, GRM4, GRP, GRPR, GSC, GSDMC, GSK3A, GSTM2, GSTM4, GSTT2, GTPBP1, GTSF1, GUCY2C, GZMB, H3-3A, HAAO, HACD1, HAL, HAUS6, HAUS8, HAVCR1, HBA1, HBG2, HCAR3, HCK, HDAC4, HERC2, HERC5, HERC6, HERPUD1, HES1, HEY1, HGF, HHIP, HIPK4, HK2, HK3, HLA-DMA, HLA-DMB, HLA-DOA, HLA-DPA1, HLA-DPB1, HLA-DRA, HMG20A, HMGA2, HMGCS2, HMOX1, HOXA13, HOXA6, HOXB4, HOXB5, HOXB6, HOXB8, HOXC12, HOXD10, HOXD11, HOXD9, HP, HPD, HPGD, HPR, HPS3, HPS6, HR, HRAS, HRH2, HS6ST2, HSD17B13, HSD17B8, HSDL1, HSF4, HSPA1A, HTR1B, HTR7, HYAL3, HYI, IBSP, ICOS, IDH3A, IDH3B, IFI16, IFI27, IFI27L1, IFI30, IFI35, IFI44, IFI44L, IFIH1, IFIT1, IFIT1B, IFIT2, IFIT3, IFIT5, IFNL2, IGF2BP1, IGHMBP2, IGSF11, IGSF21, IGSF3, IHO1, IKZF1, IKZF5, IL10, IL12B, IL15RA, IL18R1, IL18RAP, IL1R2, IL1RAPL1, IL1RN, IL22RA2, IL24, IL31RA, IL4I1, IL7, INAFM1, INSYN2B, INTS10, INTS11, IPCEF1, IPO13, IPO8, IRAG2, IRAK2, IRAK4, IRF1, IRF2, IRF2BP1, IRF9, IRS2, IRX5, ISLR2, ITGA2B, ITGAL, ITGB3, ITIH6, ITPA, IVD, JAK2, JAK3, JAKMIP2, JMJD4, JMY, JPH3, JTB, JUND, KANK4, KAZALD1, KAZN, KCNA5, KCND1, KCNF1, KCNH1, KCNH3, KCNH8, KCNIP1, KCNK12, KCNMA1, KCNV2, KCTD9, KDELR1, KDF1, KDM3A, KDM4E, KDM7A, KEL, KHDRBS2, KIAA0513, KIAA1210, KIF21B, KIF5C, KIRREL3, KISS1R, KLB, KLHDC3, KLHDC4, KLHDC8A, KLHL10, KLHL21, KLHL30, KLHL33, KLHL36, KLHL41, KLHL42, KLHL8, KLK13, KLRC2, KLRF1, KLRG1, KPNA6, KRABD1, KRABD5, KRT1, KRT10, KRT13, KRT77, KRT78, KRT79, KRT8, KRT9, KSR1, KSR2, KYAT1, L3MBTL3, LACTB, LAGE3, LAMP3, LAMP5, LAMTOR3, LANCL3, LAP3, LARGE2, LASP1, LAT2, LDHAL6B, LEKR1, LEP, LFNG, LGALS12, LGALS3BP, LGALS9B, LGI2, LGR5, LHCGR, LHX2, LHX6, LILRA4, LILRB2, LIN37, LIN54, LIN7A, LINGO1, LINS1, LIPN, LIX1, LLGL2, LLPH, LMO1, LMOD2, LMOD3, LONP1, LPIN3, LPO, LPXN, LRCH1, LRIG3, LRIT3, LRP11, LRP5, LRRC14B, LRRC18, LRRC23, LRRC24, LRRC31, LRRC37A, LRRC37A3, LRRC41, LRRC45, LRRC46, LRRC47, LRRC49, LRRC4C, LRRC58, LRRC75A, LRRFIP1, LRRIQ3, LRRK2, LRRTM3, LRRTM4, LRWD1, LTB, LTBP3, LTBP4, LXN, LYPD2, LYPD5, LYPLA2, LYPLAL1, LYSMD4, LYZ, LZTS2, MAB21L3, MAB21L4, MACIR, MAD1L1, MAFG, MAGI3, MAGT1, MANBA, MANEA, MANEAL, MAP1LC3A, MAP2, MAP2K2, MAP2K6, MAP3K15, MAP3K5, MAP3K6, MAP3K8, MAP7D1, MAPDA, MARCHF10, MARVELD3, MASP1, MATCAP1, MATN3, MAU2, MAVS, MBD1, MBTPS2, MCCC2, MCF2, MCRIP2, MCTP2, MDGA1, MDK, MECR, MED21, MEF2D, MEP1A, MESD, MESP1, METTL26, METTL27, MFGE8, MFN2, MFSD6L, MGAT3, MIB2, MICAL3, MICB, MICU3, MIGA1, MITD1, MLIP, MLKL, MLLT1, MLXIPL, MMAB, MMP10, MMS19, MNDA, MOB1B, MOB2, MOCS2, MON1B, MORF4L1, MORN1, MOV10, MPIG6B, MPV17, MPZ, MROH2A, MROH8, MRPL12, MRPS11, MRPS26, MRPS31, MRPS35, MS4A14, MSH4, MSR1, MSRA, MSTN, MT1H, MTCH1, MTCL2, MTF2, MTFR1L, MTG1, MTMR11, MUC12, MUC13, MUC19, MUC3A, MUC6, MUC7, MVB12B, MVD, MVK, MX2, MYBPC2, MYBPHL, MYCL, MYH2, MYH6, MYH7, MYL11, MYL4, MYLK3, MYO10, MYO15A, MYO16, MYO18B, MYO1B, MYO3B, MYO7A, MYOM2, MYOT, MYOZ1, MYOZ2, MYT1, N4BP2, NAAA, NABP1, NANOS3, NARS2, NAV2, NAXD, NBPF3, NCF2, NCKAP5, NDFIP2, NDRG4, NDUFA10, NDUFA11, NDUFA13, NDUFAF1, NDUFS4, NDUFS7, NDUFV1, NEB, NECAB2, NECAB3, NEK10, NELFE, NENF, NEURL1, NEURL3, NFAM1, NFKB1, NFKBIB, NFKBIL1, NFYC, NGEF, NHLRC3, NIBAN1, NIBAN3, NIM1K, NKAPL, NKX3-1, NME3, NMI, NMNAT2, NOC2L, NOL3, NOMO3, NOS1, NOS2, NOTCH4, NPAS1, NPAT, NPIPA2, NPIPA3, NPIPB8, NPLOC4, NPM3, NPPA, NPR3, NR1H3, NR4A2, NRBF2, NRCAM, NRG4, NRIP1, NRN1L, NRTN, NSFL1C, NSMCE3, NSMCE4A, NTM, NUDT12, NUDT17, NUDT6, NUMBL, NUP50, NUTM2E, NUTM2F, NXPH4, OAS1, OAS2, OAS3, OASL, OAT, OAZ3, OBP2A, ODAM, OGFOD3, OMG, OR2A1, OR3A2, OR51B4, OR51B6, OR51I2, OR51M1, OR52B6, OR56B1, OR5B21, OR5P2, OR6V1, OR9A2, ORM1, OSBPL9, OSCP1, OSTC, OTOF, OTOG, OTUB2, OTULINL, OTX1, OXCT2, OXLD1, P2RX7, P2RY14, P2RY6, PAAF1, PADI3, PAEP, PAGE2B, PAM, PAPPA, PAPPA2, PARD6A, PARP12, PARP14, PARP15, PARP3, PARP9, PATL1, PAX1, PBX2, PCBP4, PCCA, PCDH11X, PCED1B, PCGF6, PCK1, PCSK1, PCYT2, PDCD1LG2, PDE1B, PDE3A, PDE6B, PDGFC, PDIA3, PDLIM2, PDRG1, PDZD7, PDZK1IP1, PDZRN4, PEBP1, PEF1, PEX10, PEX14, PEX6, PFKFB1, PFKFB4, PFKL, PGAP4, PHACTR1, PHC2, PHF10, PHF11, PHF21B, PHF24, PHKG1, PHOSPHO1, PHRF1, PI3, PIANP, PIAS2, PIAS4, PIDD1, PIEZO2, PIGQ, PIN4, PIP, PIP5KL1, PIPOX, PKD2L1, PKHD1, PKIB, PKN1, PLA2G3, PLA2G4C, PLAAT2, PLAAT4, PLAC8, PLAC8L1, PLCD1, PLCXD2, PLCXD3, PLEK, PLEKHA1, PLEKHA2, PLEKHG5, PLEKHJ1, PLEKHM2, PLGLB1, PLIN1, PLIN4, PLK5, PLPP1, PLTP, PLXNA3, PM20D1, PMF1-BGLAP, POGLUT2, POLL, POLR2B, POLR2C, POMGNT1, POPDC2, POTEG, PPEF1, PPIL3, PPP1R12C, PPP1R26, PPP1R8, PPP2CB, PPP2R1A, PPP2R2A, PPP2R2B, PPP5C, PPP6R3, PPRC1, PPT2, PRB2, PRDM16, PRDX2, PRELID3A, PRG4, PRKAA2, PRKAG3, PRKAR1B, PRMT7, PROB1, PROC, PROX1, PRPH, PRPS1, PRR12, PRR19, PRR4, PRRC2A, PRRG2, PSCA, PSD3, PSG8, PSIP1, PSKH1, PSMA4, PSMB8, PSME1, PSME2, PSPH, PSPN, PSTPIP1, PTCHD4, PTDSS2, PTGDS, PTGER2, PTOV1, PTPN12, PTPRQ, PTTG2, PUM1, PWP2, PWWP2B, PYCR1, PZP, QARS1, R3HCC1, RAB11B, RAB15, RAB21, RAB26, RAB37, RAB39A, RAB3B, RAB40B, RABGGTB, RAC3, RACK1, RAD54L2, RAD9A, RAET1E, RAI14, RAMAC, RAMP1, RANBP10, RANBP3L, RAP1B, RAP2A, RAPSN, RASA4B, RASGRP2, RASSF7, RB1, RBM15, RBM20, RBM33, RBMXL1, RCC2, RCHY1, RCOR1, RCSD1, RCVRN, REM2, RENBP, RESF1, RETREG2, REXO4, RFLNB, RFNG, RFX1, RGPD4, RGS20, RHCG, RHOBTB3, RHOXF2, RIC8A, RIMS1, RIMS4, RIPK3, RIPOR2, RNF103-CHMP3, RNF113B, RNF181, RNF182, RNF187, RNF212B, RNF213, RNF214, RNF222, RNF32, RNPEPL1, ROBO1, RP1L1, RP2, RPGRIP1, RPL10, RPL10A, RPL13, RPL13A, RPL17, RPL18, RPL28, RPL32, RPL36, RPL36AL, RPL37, RPLP0, RPLP2, RPS10, RPS15, RPS18, RPS2, RPS23, RPS27L, RPS4X, RPS5, RPS6KA3, RPS6KB2, RPS9, RRAD, RRH, RRP12, RSAD2, RSPO3, RSPO4, RTL1, RTP4, RUFY4, RUVBL2, RWDD1, RYR1, S100A1, SAMD3, SAMD9, SAMD9L, SAMHD1, SAP30, SART1, SASS6, SCAF1, SCAND1, SCAP, SCARA3, SCARB2, SCD, SCGB1D2, SCN5A, SCN9A, SCUBE1, SDAD1, SDF4, SEC11A, SEC14L2, SEC14L6, SEC23IP, SEC61G, SEC63, SECISBP2L, SELENOS, SELL, SEMA3A, SEMA3D, SEMA7A, SEPTIN4, SEPTIN6, SERAC1, SERF1B, SERHL2, SERPINB2, SERPIND1, SETX, SEZ6L, SFTPD, SFXN4, SH2D7, SHISA2, SHISA9, SHOC1, SIDT1, SIGLEC11, SIGLEC12, SIGLEC9, SIM2, SIRAL2, SIRPB1, SIRPB2, SIRPD, SIRT3, SIRT7, SKI, SKIC8, SLAMF8, SLAMF9, SLC12A1, SLC12A3, SLC13A2, SLC16A12, SLC16A4, SLC18A2, SLC19A3, SLC1A3, SLC20A1, SLC22A9, SLC23A3, SLC24A1, SLC25A10, SLC25A11, SLC25A12, SLC25A24, SLC25A29, SLC25A3, SLC25A33, SLC26A3, SLC26A4, SLC2A13, SLC35E3, SLC35F3, SLC38A1, SLC38A6, SLC39A3, SLC44A3, SLC4A3, SLC4A8, SLC52A3, SLC5A6, SLC60A1, SLC66A1, SLC67A2, SLC6A2, SLC6A4, SLC7A14, SLC9A2, SLC9A3, SLC9A5, SLC9A7, SLC9D1, SLFN11, SLFN12, SLFN12L, SLTM, SMIM12, SMPD1, SMPDL3A, SNAI1, SNAPC3, SNRPD3, SNTB1, SNX10, SNX11, SNX13, SNX29, SOCS6, SORBS3, SOX9, SP100, SP110, SP140, SP140L, SPATA18, SPATA20, SPATA22, SPATA24, SPATA2L, SPATA32, SPDYE2, SPDYE2B, SPECC1L, SPG7, SPHK2, SPINDOC, SPINK5, SPIRE2, SPMIP2, SPOCD1, SPRING1, SPRN, SPRR1A, SPRR1B, SPTA1, SPTB, SPTSSB, SRBD1, SRP14, SSPN, SSX2IP, ST18, ST6GALNAC3, ST8SIA5, STAC3, STAG3, STAMBPL1, STARD4, STAT1, STAT2, STAT4, STIM1, STING1, STK10, STK17A, STK25, STK31, STK32C, STK35, STK39, STK40, STKLD1, STOX1, STPG1, STRA6, STRA8, STRIP2, STRN4, STXBP4, STXBP5L, SUGP2, SULT1A2, SULT1A4, SULT1B1, SULT1C3, SURF2, SUSD1, SV2B, SV2C, SYCE2, SYCN, SYNGAP1, SYNJ2BP, SYNPO2L, SYT15, SYTL2, TACC2, TAF10, TAF1C, TAOK3, TAP1, TAP2, TAS2R19, TAS2R43, TASOR2, TAT, TBC1D24, TBC1D2B, TBCK, TBX18, TBX5, TBXA2R, TCAP, TCF25, TCHH, TCL1A, TCTN1, TDRD9, TECR, TEKT3, TENM2, TENT2, TENT5B, TESPA1, TEX11, TEX14, TF, TFDP3, TFE3, TFPI, TFR2, TGFBRAP1, TGM1, TGM4, THAP11, THAP4, THAP6, THBS3, THEMIS, THRSP, THSD7B, TIAM2, TIGD3, TIGIT, TIMM17B, TIMM44, TLDC2, TLR2, TLR3, TLR8, TM4SF19, TM4SF4, TMBIM4, TMC8, TMCC3, TMCO6, TMEM106A, TMEM115, TMEM123, TMEM128, TMEM130, TMEM132C, TMEM132E, TMEM134, TMEM145, TMEM161A, TMEM176A, TMEM176B, TMEM178B, TMEM198, TMEM208, TMEM222, TMEM229B, TMEM240, TMEM266, TMEM273, TMEM37, TMEM50B, TMEM60, TMEM62, TMEM72, TMEM80, TMEM87A, TMEM98, TMPRSS11A, TMPRSS9, TNFAIP3, TNFAIP8, TNFRSF10B, TNFRSF25, TNFRSF4, TNFSF18, TNK2, TNKS, TNMD, TNNC1, TNNC2, TNNI1, TNNT2, TNNT3, TNR, TNRC6A, TNS3, TP53, TP53I11, TPGS1, TPP1, TRABD2A, TRADD, TRAF1, TRANK1, TRAPPC2L, TRAPPC5, TRARG1, TRDN, TRHDE, TRIM21, TRIM22, TRIM27, TRIM34, TRIM35, TRIM38, TRIM5, TRIM58, TRIM59, TRIM69, TRIM71, TRNP1, TRPC5, TRPM5, TRPV3, TRUB1, TSEN54, TSFM, TSPAN1, TSPAN11, TSPEAR, TSPO, TSSK4, TSSK6, TTBK2, TTC14, TTC16, TTC9, TTN, TTPA, TUBA3E, TULP1, TULP3, TULP4, TUSC1, TVP23A, TXK, TXNDC15, TXNDC2, U2AF1L4, UBA7, UBALD2, UBASH3A, UBE2J2, UBE2L6, UBE2M, UBE2Q2, UBE2V1, UBL4A, UBOX5, UBXN6, UCK2, UFL1, UGT2B7, UNC13A, UNC13D, UNC5C, UNC79, UPB1, UPK1B, UPK2, UPRT, UROD, UROS, USH1C, USH2A, USP17L22, USP18, USP22, USP30, USP44, USP6, UTP4, UTRN, UTS2, VANGL1, VARS1, VARS2, VBP1, VCX3B, VEPH1, VIL1, VIT, VLDLR, VMAC, VNN2, VOPP1, VPS13C, VPS33B, VPS4A, VPS51, VPS9D1, VSTM2L, VWA1, VWA5B1, WASF2, WASHC3, WBP11, WDR87, WDTC1, WFDC3, WHAMM, WIZ, WNT3, WNT7A, WRNIP1, WSCD2, WT1, XAF1, XKR6, XKR8, XPO7, XRN1, XRRA1, YARS2, ZAP70, ZBED2, ZBED3, ZBTB42, ZBTB45, ZC3H18, ZC3H4, ZC3HAV1, ZCCHC14, ZCCHC18, ZCRB1, ZDHHC1, ZDHHC16, ZDHHC21, ZFAND2B, ZFP57, ZFTRAF1, ZKSCAN7, ZMAT3, ZMAT4, ZNF101, ZNF143, ZNF154, ZNF169, ZNF182, ZNF200, ZNF230, ZNF254, ZNF257, ZNF267, ZNF277, ZNF281, ZNF324, ZNF324B, ZNF345, ZNF350, ZNF358, ZNF362, ZNF383, ZNF446, ZNF486, ZNF496, ZNF497, ZNF514, ZNF529, ZNF571, ZNF577, ZNF599, ZNF607, ZNF609, ZNF672, ZNF683, ZNF71, ZNF81, ZNF816, ZNF829, ZNF839, ZNF846, ZNF865, ZNF880, ZNF92, ZNFX1, ZPLD1, ZRSR2, ZSCAN1, ZSCAN2, ZXDA, ZXDB
